Paper: PMC13520970
Source: Rummagene, which extracts columns of genes from supplementary tables. Genes are given as human symbols even where the study used another organism, and not in the table's order.

Column: SC-OLF-D6SC01239F-s001.pdf-33-Ref; SC-017-D6SC01239F-s001.pdf-33-Ref
Genes (5): RPS17, RPS18, RPS19, RPS20, RPS21
